Source: Rummagene, which extracts columns of genes from supplementary tables. Genes are given as human symbols even where the study used another organism, and not in the table's order.

Genes (76): ADAP2, BABAM1, CBX3, CCND1, CCNI, CKS1B, CNKSR2, COX8A, CRK, CS, CSNK1A1, DDOST, DDX25, DDX47, DTX2, EIF2B4, EIF2S3, EIF4G1, ELAVL2, ENTR1, EP300, FBRS, FBXO11, FOXG1, FTSJ1, GABRA1, GATA3, GFI1, GFUS, GLA, GNAI3, GSK3A, GSPT1, H1-0, HNRNPA2B1, HNRNPK, HOXB6, HSPD1, HSPE1, ITPKC, JADE2, LRFN4, MPI, NKX2-8, NR6A1, NSD3, NXPH4, PAX6, PCF11, POGZ, POLR1B, PRKACB, PSMC3, PYY, RELA, SCNM1, SDHC, SEC14L2, SF3B4, SH2B3, SKP2, SLC9A1, SNX17, SREK1, SYNE1, SZT2, TCERG1, TIMM17A, TLK2, TTC1, UBE2N, UBL3, UBR4, UFC1, UQCRH, ZMPSTE24
Column: 6605072x5.xls-C3_GeneSets-Unnamed_28
Caption: Click here for additional data file

Genes (95): ACY1, AMPD2, ANGPT2, ANKRD17, BACH1, BACH2, BCKDHA, BCOR, BOK, CAD, CCDC6, CD2, CDK2, CDK5R1, CHST11, CITED1, COMMD3, CSK, DCAF11, DIABLO, DPAGT1, DZIP1, EFNB1, EPB41, EPB41L4B, EXOSC5, FBL, FBXW7, FGF6, FZD6, GALNT4, GPS1, H3-3B, HDGF, HIF1A, HNRNPA1, HOXA11, HOXA3, HOXA7, HOXB7, HOXD10, HPCA, HSPA4, INSM1, IQGAP2, IRS4, JMJD1C, KBTBD2, KLHL28, KMT2A, LRRC2, MAN2A2, MAP7, MAT2A, MAX, MBNL1, MICU1, MKRN3, MTHFD1, NEUROD6, NOLC1, NPM1, OPRD1, PA2G4, PABPC4, PCDHA10, POGK, POLR2H, POLR3E, PPM1A, PPRC1, PRDM4, PRKCG, PRKCH, PRMT1, PSME3, RAB30, RAI14, RCL1, RPS2, SGCD, SLC1A7, SOX12, TESK2, TFAP4, TIMM10, TIMM8A, TP53, UBE2B, UBR4, UMPS, USP34, UVRAG, VGF, XPO1
Column: 6605072x5.xls-C3_GeneSets-Unnamed_30
Caption: Click here for additional data file

Genes (68): ANKRD17, ASXL2, ATG5, ATP7A, AURKA, B3GAT3, BAG4, BCAT2, CCDC6, CCDC85B, COG4, COX6A1, CSAD, CSGALNACT2, CSNK2B, CSTF1, DDOST, DDX1, DDX5, DNAI1, DPM1, DPP8, DTX2, EBNA1BP2, EMG1, EXOC5, GNB2, HPS1, KAT5, LDOC1, MAPRE1, MOCS3, MRPL3, MYO19, NCBP1, NF1, NKIRAS2, NUP155, PAFAH1B2, PIGF, PIGO, PPP1R11, PSMB1, RAB11B, RANBP1, SCAMP3, SEC31A, SF3A1, SF3B3, SF3B4, SMC6, SNIP1, SPG21, SSR4, SUV39H1, TAF10, TBP, THG1L, TMEM208, TOMM22, TOMM40, TRIM44, UBE2N, UPF2, UQCRH, XRCC4, ZFYVE16, ZNF394
Column: 6605072x5.xls-C3_GeneSets-Unnamed_32
Caption: Click here for additional data file

Genes (97): ALDH3B1, AMPD2, ASS1, AVP, B4GALT2, BCKDHA, BCL6, BMP4, CA14, CAMK4, CCDC6, CDC14A, CEACAM5, CHST11, CTIF, DIABLO, DOLK, DRD1, EEF1E1, EFNB1, EIF3J, EIF4E, EIF4G1, ELOVL4, ENO3, ETV4, EXOSC2, EXOSC5, FBL, FGF6, FHOD1, FKBP11, G6PC3, GCSH, GPRC5C, GPX1, GRIN2A, GTF2A1, GTF2H1, HMGN2, HOXA3, HOXA4, HPCA, HPCAL4, HSP90AB1, HSPA4, HSPE1, HYAL2, IPO4, KAT6A, KLHL28, LAP3, LRP8, MAT2A, MAX, MNT, MPP3, MTHFD1, MXD4, MYO19, NPM1, NUDC, PA2G4, PABPC4, PAICS, PAX6, PBRM1, PFDN2, PFDN6, POGK, POLR2H, POLR2L, POLR3E, PPAT, PRMT1, PSMB3, RPL19, SC5D, SEZ6L, SIGMAR1, SIRT1, SLC31A2, SNX5, SOCS5, SRP72, SUCLG2, TBX4, TDRD1, TEF, TFAP4, TIMM10, TIMM9, UBA1, USP2, VGF, YBX1, ZMYM6
Column: 6605072x5.xls-C3_GeneSets-Unnamed_34
Caption: Click here for additional data file

Genes (77): ADK, ASH1L, ATF1, ATP5F1A, ATP5PB, ATP5PD, BOP1, BTF3, CCDC6, CCNB1IP1, CCND1, CCNK, CELSR3, CHFR, CLK2, CSNK1A1, DAP3, DDX23, DDX6, DEPTOR, DOLK, DZIP1, ECH1, EIF4A1, EIF5, EP300, FOXO3, FZD8, GIGYF2, HIF1A, HMGXB4, HOXC6, IRAK1, KDM6A, LYPLA2, MAEA, MAP3K4, MAPT, MNT, MPDU1, N4BP2L2, NDRG3, PNRC2, PPP1R12B, PRKCSH, PSMB5, PTBP1, PUM1, RAB28, RAD21, RECK, RIF1, RPN1, RPS8, SF3A1, SFPQ, SLC39A7, SMYD5, SNRPN, SNX5, STRN4, STX10, TAF6, TGM5, TIA1, TNKS2, TRA2A, TRIM8, TTI1, UBA1, UPF3B, UQCRH, WDR13, YBX1, YY1, ZFY, ZZEF1
Column: 6605072x5.xls-C3_GeneSets-Unnamed_36
Caption: Click here for additional data file

Genes (18): BCL11B, CREB1, CREB3, DARS1, EIF1B, FOXO4, GATA3, MTA2, NDUFS1, PICALM, POLR3C, PTBP2, RPS27, SERINC2, SPTAN1, TPT1, UBE2M, WAC
Column: 6605072x5.xls-C3_GeneSets-Unnamed_38
Caption: Click here for additional data file

Genes (30): AHSA1, ALG8, CCT5, CDC23, CDK4, CYCS, DDX1, EIF3B, EIF4G1, G3BP1, GSPT1, HCCS, HSPA4, HSPA9, KPNA2, MFAP1, MTHFD1, NHP2, NSDHL, PPM1G, PRMT1, RARS1, RNF126, SCAMP3, SF3B2, SNRPA1, SOD1, SSBP1, TOMM40, VDAC1
Column: 6605072x5.xls-C4_GeneSets-LEADING_EDGE_SUBSETS_OF_THE_TOP_GENESETS_ASSOCIATED_WITH_MPRED_RESISTANCE_AND_THEIR_CORRELATION_WITH_MPRED_IC50_SCORES
Caption: Click here for additional data file

Genes (33): AFG3L2, AK2, AKR7A2, ATP5MC3, ATP5PO, CS, DCTD, DEAF1, DKC1, DNAJC11, EIF3I, EPRS1, IARS1, IMPDH2, LRPPRC, LSM2, MRPS27, NDUFS2, NDUFS4, NDUFV1, NPM3, NUDC, PABPC4, POM121, PPP1CC, PTDSS1, RAD23A, SDHB, SF3A3, SRP72, TXNL4A, UPF3A, VDAC2
Column: 6605072x5.xls-C4_GeneSets-Unnamed_2
Caption: Click here for additional data file

Genes (27): ATP5MC3, ATP5PO, CDK4, CSNK2B, CYCS, DDX1, EIF3C, GMPS, HCCS, HSPA9, IRAK1, NDUFS3, NDUFS8, NDUFV1, NSDHL, PPM1G, RAD23A, SCAMP3, SDHB, SF3A1, SF3B2, SNRPA, SNRPA1, TUFM, UQCRC1, VDAC1, VDAC2
Column: 6605072x5.xls-C4_GeneSets-Unnamed_4
Caption: Click here for additional data file

Genes (70): AHCY, ATP5F1D, ATP5MC1, ATP5MC3, ATP5PO, BUB3, C1QBP, CCT2, CCT3, CCT7, CS, CSNK2B, CYC1, CYCS, DDX49, DRG1, EEF1E1, EIF3B, EIF3C, EIF3G, EIF3I, EIF4A1, EIF4H, FAU, FBL, GPI, HCCS, HDGF, HNRNPA1, HSP90AA1, HSP90AB1, HSPD1, IDH3B, IMPDH2, JTB, KARS1, KHDRBS1, LSM7, MCM2, MRPL9, NDUFS3, NDUFV1, NME1, NUCLEOLIN, POLR2I, PPM1G, PRMT1, PSMB1, PSMB2, PSMB7, PSMD8, RAD23A, RAN, RPL14, RUVBL2, SLC25A3, SNRPA, SNRPA1, SNRPD2, SOD1, SSBP1, STARD7, TBL3, TMEM147, TUFM, UBE2L3, UQCRFS1, UQCRH, VDAC2, YBX1
Column: 6605072x5.xls-C4_GeneSets-Unnamed_6
Caption: Click here for additional data file

Genes (110): AATF, ACLY, AFG3L2, AHCYL1, ALG3, AP2M1, ARFGAP2, ATP5MC3, ATP5MF, ATP6V1F, BUB3, CCT2, CCT3, CCT7, COPS6, COX4I1, COX5B, COX6A1, COX6B1, COX7C, COX8A, CS, CSNK2B, CYC1, DAP3, DDB1, DDOST, DDT, DDX49, DGUOK, DNAJC8, DRG1, EBP, EIF2B4, EIF2B5, EIF3I, EIF3M, EIF6, EPRS1, FDPS, GPN1, HAX1, HNRNPA2B1, HSP90AB1, HSPA8, HSPD1, IDH3B, IMPDH1, JTB, KARS1, KHDRBS1, LRPPRC, LSM2, MDH1, MRPL23, MRPL9, NDUFB5, NDUFS3, NDUFV1, NELFB, NIPSNAP2, NRDC, NUCLEOLIN, NUP188, PDHB, POLR2H, POLR2I, POP5, PPP1R11, PPP1R7, PPP2R1A, PRKAG1, PSMB1, PSMB2, PSMB3, PSMB6, PSMB7, PSMD2, PSMD8, PUM2, RAN, RHEB, RPN2, RPP40, RTCB, RUVBL2, SLC25A3, SMARCC2, SMNDC1, SNRPA, SNRPB, SP3, SRP9, STARD7, STOML2, SUMO1, SUMO2, TBCB, TBL3, TMEM147, TRAPPC3, TUFM, TUG1, UBE2L3, UQCRH, VDAC2, YWHAB, ZC3H15, ZNHIT3, ZPR1
Column: 6605072x5.xls-C4_GeneSets-Unnamed_8
Caption: Click here for additional data file

Genes (66): AFG3L2, AKR7A2, AP2M1, AP2S1, ATP5F1D, ATP5MC3, ATP5PO, BCAP31, BUB3, CCT5, CCT7, COX5B, COX8A, CS, CSNK2B, CYC1, CYCS, DDX49, DGKZ, DRG1, EIF3I, GLB1, GNB2, GNG5, GPI, HAX1, HCCS, IDH3B, IMPDH1, JTB, KARS1, KHDRBS1, MDH1, MRPL9, NDUFC1, NDUFS3, NDUFS5, NDUFV1, NRDC, NSDHL, NUP188, PCMT1, PDHB, POLR2I, PPM1G, PRPF31, PSMB2, PSMB7, PSMD8, PTDSS1, RAD23A, RPN1, RUVBL2, SDHB, SF3B2, SLC25A3, SNRPA, SOD1, SSBP1, STARD7, TBL3, TMEM147, TRAPPC3, TUFM, VDAC2, ZNRD2
Column: 6605072x5.xls-C4_GeneSets-Unnamed_10
Caption: Click here for additional data file

Genes (44): AFG3L2, AHSA1, AKR7A2, ALG8, AP2S1, ATP5F1D, ATP5MC3, ATP5PD, ATP5PO, BUB3, CCT5, COX5A, CSNK2B, CYC1, CYCS, DLD, G3BP1, GLB1, GNG5, HAX1, HCCS, HSPA4, HSPA9, KARS1, KHDRBS1, KPNA2, MDH1, NDUFB3, NDUFC1, NDUFS1, NDUFV1, NSDHL, PDHB, PPM1G, PSMB2, RAD23A, SDHB, SOD1, SRP9, SSBP1, STARD7, TRAPPC3, TUFM, UQCRC2
Column: 6605072x5.xls-C4_GeneSets-Unnamed_12
Caption: Click here for additional data file

Genes (47): ABCE1, ADSL, BUB3, C1QBP, CCT2, CCT3, CCT4, CCT5, CCT6A, CCT7, CCT8, CDC20, CKS1B, CSE1L, CTPS1, EIF2S1, EIF2S2, EMG1, EPRS1, ETFA, GMPS, HSPA9, IARS1, LRPPRC, MRPL15, MRPL22, MRPL3, MRPL35, MRPL42, MRPS33, NME1, NOP16, PA2G4, PAICS, POLR2H, PRMT5, PSMA3, PSMA5, PSMD14, RAN, RANBP1, SNRPA, SNRPC, SNRPD2, SNRPD3, SSBP1, TCP1
Column: 6605072x5.xls-C4_GeneSets-Unnamed_14
Caption: Click here for additional data file

Genes (26): AFG3L2, BMS1, CS, DDB1, DNAJC8, DRG1, EBP, EIF6, HACL2, MRPL28, MTX1, NELFB, NUP188, OTUB1, PHB1, PPP1R11, PRKAG1, PSMB6, PSMD2, PWP1, RTCB, SNU13, STARD7, TOMM34, WDR18, ZPR1
Column: 6605072x5.xls-C4_GeneSets-Unnamed_16
Caption: Click here for additional data file

Genes (132): ACLY, AFG3L2, AKR7A2, ALG8, AP2M1, AP2S1, ARF3, ARHGDIA, ATP5F1D, ATP5MC1, ATP5MC3, ATP5MF, ATP5PD, ATP5PO, BCAP31, BUB3, C1QBP, CCT2, CCT3, CCT5, CCT7, CDC23, CDK4, CLPP, CLTA, COX5A, COX5B, COX6A1, COX6B1, CS, CSNK2B, CYC1, CYCS, DAP3, DDX1, DDX49, DGUOK, DHCR7, DRG1, EEF1E1, EIF2B4, EIF3B, EIF3C, EIF3I, EIF4A1, EIF4E2, EIF4G1, EIF4H, FBL, GLB1, GMPS, GNB2, GNG5, GPI, GPN1, HAX1, HCCS, HDGF, HSP90AA1, HSPA9, HSPD1, IMPDH1, JTB, KARS1, KHDRBS1, KPNA2, LAGE3, LSM3, LSS, MAEA, MBTPS1, MDH1, MFAP1, MRPL9, NARS1, NDUFAB1, NDUFB3, NDUFC1, NDUFS1, NDUFS2, NDUFS3, NDUFS4, NDUFS5, NDUFS8, NDUFV1, NHP2, NRDC, NSDHL, PDHB, POLR2I, PPM1G, PRMT1, PRPF31, PSMB1, PSMB2, PSMB7, PSMD8, RAD21, RAD23A, RAN, RARS1, RER1, RNPEP, RUVBL2, SCAMP3, SDHB, SEC13, SF3A1, SF3B2, SLC1A5, SLC25A3, SMARCD2, SNRPA, SNRPA1, SNRPD2, SNX3, SOD1, SRP9, SSBP1, STARD7, TBL3, TMEM147, TRAPPC3, TUFM, TUG1, UBE2L3, UQCRC1, UQCRC2, UQCRFS1, UQCRH, VDAC1, VDAC2
Column: 6605072x5.xls-C4_GeneSets-Unnamed_18
Caption: Click here for additional data file

Genes (22): AP2M1, ATOX1, ATP5MF, CNIH1, CNPY2, EIF2B2, EIF4E2, ETFA, NDUFB1, NME2, POLR2H, PRMT1, PSMB5, PSMC1, PSMC4, PSMD8, RER1, SLC25A1, TM9SF1, TMEM147, VPS72, VTI1B
Column: 6605072x5.xls-C4_GeneSets-Unnamed_20
Caption: Click here for additional data file

Genes (113): AATF, ACLY, AFG3L2, AK2, AKR7A2, ALG3, ATP5F1D, ATP5MC1, ATP5MC3, ATP5PO, BUB3, CAD, CAPRIN1, CCT2, CCT4, CCT7, CEBPZ, CLPP, CS, CSNK2B, CYC1, CYCS, DAP3, DCTD, DDX49, DEAF1, DEXI, DGUOK, DKC1, DNAJC8, DRG1, EBP, EIF2S2, EIF3I, EIF3M, EIF4A1, EIF4H, EPRS1, FBL, GCN1, GNB2, GNG5, GPI, GPN1, HCCS, HSPE1, IARS1, IDH3B, IMPDH1, IMPDH2, KHDRBS1, LDHA, LDHB, LRPPRC, LSM7, MCM2, MDH1, MRPL9, MRPS27, NDUFS2, NDUFS5, NDUFV1, NPM3, NUCLEOLIN, NUDC, NUP188, PABPC4, PCMT1, PDHB, POLR2C, POLR2I, POM121, PPIE, PPM1G, PPP1CC, PRKAG1, PRPF31, PSMA1, PSMB2, PSMB7, PSMD2, PTDSS1, RAD23A, RNPEP, RO60, RPL14, RPN1, RTCB, RUVBL2, SDHB, SLC25A3, SNRPA, SOD1, SRM, SRP72, SSBP1, STARD7, TBL3, TCOF1, TCP1, THOP1, TIMM17A, TUFM, TXNL4A, UBE2L3, UQCRFS1, UQCRH, VDAC1, VDAC2, WDR18, YBX1, ZC3H15, ZPR1
Column: 6605072x5.xls-C4_GeneSets-Unnamed_22
Caption: Click here for additional data file

Genes (137): ACLY, AFG3L2, AHSA1, AIMP2, AKR7A2, ALG8, AP2M1, AP2S1, ARF3, ATOX1, ATP5F1D, ATP5MC1, ATP5MC3, ATP5MF, ATP5PD, ATP5PO, BCAP31, BUB3, C1QBP, CCNB1, CCT2, CCT3, CCT5, CCT7, CDC23, CDK4, CNIH1, COX4I1, COX5A, COX6A1, CS, CSNK2B, CYC1, CYCS, DDX1, DDX49, DGUOK, DHX16, DLD, DRG1, EEF1E1, EIF2B4, EIF3B, EIF3C, EIF3I, EIF4E2, EIF4H, ETFA, FBL, FDPS, G3BP1, GPN1, GSPT1, HAX1, HCCS, HNRNPA2B1, HSBP1, HSP90AA1, HSPA4, HSPA8, HSPA9, HSPD1, HSPE1, KARS1, KHDRBS1, KPNA2, LRPPRC, LSM2, LSM3, LSS, MDH1, MFAP1, MRPL3, MRPL9, MTHFD1, NDUFAB1, NDUFB3, NDUFC1, NDUFS1, NDUFS2, NDUFS3, NDUFS5, NDUFS8, NDUFV1, NDUFV2, NHP2, NME1, NSDHL, NUDC, PDHB, POLR2I, POP5, PPM1G, PPP1R7, PPP2R1A, PRDX4, PRMT1, PRPF31, PSMA3, PSMB1, PSMB2, PSMB6, PSMB7, PSMC1, PSMD8, RAD21, RAD23A, RAN, RARS1, RHEB, RUVBL2, SCAMP3, SEC13, SF3B2, SLC25A3, SMARCD2, SNRPA, SNRPA1, SOD1, SRP9, SSBP1, STARD7, STOML2, SUMO1, TBL3, TECR, TMEM147, TRAPPC3, TUFM, UBE2L3, UNG, UQCRC2, UQCRH, VDAC1, VDAC2, YWHAB, ZNRD2
Column: 6605072x5.xls-C4_GeneSets-Unnamed_24
Caption: Click here for additional data file

Genes (38): AHSA1, AIMP2, ALG8, ATP5MC3, C1QBP, CCT2, CCT3, CCT5, CDC23, CDK4, CYCS, DDX1, EIF3B, EIF4G1, G3BP1, GSPT1, HCCS, HSPA9, HSPE1, KARS1, KPNA2, MFAP1, MRPL3, MTHFD1, NDUFAB1, NDUFS3, NHP2, NSDHL, NUDC, POLR2I, PPM1G, PRMT1, PSMB2, SNRPA1, SOD1, SSBP1, TUFM, VDAC1
Column: 6605072x5.xls-C4_GeneSets-Unnamed_26
Caption: Click here for additional data file

Genes (23): ABCE1, ADSL, C1QBP, CCT3, CCT4, CCT8, EPRS1, GTPBP4, HSPA9, IARS1, IMPDH2, LRPPRC, MRPL3, MRPS27, MRPS33, NPM1, PAICS, PARP1, PSMA3, PSMA5, RAN, SNRPD2, SSBP1
Column: 6605072x5.xls-C4_GeneSets-Unnamed_28
Caption: Click here for additional data file

Genes (35): AHSA1, ALG8, ATP5MC3, BUB3, CCNB1, CCT2, CCT3, CCT5, CDK4, CSNK2B, CYCS, DDX1, DHX16, EIF3B, EIF4G1, GSPT1, HCCS, HSPA4, HSPA9, HSPE1, KPNA2, MFAP1, MTHFD1, NHP2, NSDHL, NUDC, NUP205, POLR2I, PPM1G, PSMB2, SNRPA1, SOD1, SSBP1, UNG, VDAC1
Column: 6605072x5.xls-C4_GeneSets-Unnamed_30
Caption: Click here for additional data file

Genes (43): ABCE1, BUB3, CAD, CCT2, CCT3, CCT4, CCT5, CCT6A, CDK4, CHCHD3, CKS1B, CSE1L, DKC1, EIF2S1, ETFA, FDPS, GMPS, IARS1, LRPPRC, MRPL15, MRPL16, MRPL22, MRPL3, MRPL35, MRPL39, MTHFD2, NDC80, NDUFS1, NOP16, NUCLEOLIN, NUP107, NUP37, PA2G4, PAICS, PSMA3, PSMD14, RAN, RANBP1, SF3B3, SNRPA, SNRPB, SSBP1, TCP1
Column: 6605072x5.xls-C4_GeneSets-Unnamed_32
Caption: Click here for additional data file

Genes (31): ACTR2, AKAP17A, ANKHD1, ARHGAP4, BPTF, CCNL1, CHD1, CRBN, DDX3X, DDX5, H3-3B, HECA, IKBKB, ITGA4, MBNL1, NIPBL, NXF1, PAPOLA, PTPRC, RBM39, RBM5, SCAF11, SCAF8, SRSF5, TRAPPC8, TRIM22, UBP1, VPS13C, YPEL5, YTHDC1, ZNF394
Column: 6605072x5.xls-C4_GeneSets-Unnamed_34
Caption: Click here for additional data file

Genes (67): AFG3L2, AHSA1, AKR7A2, ALG3, ALG8, AP2S1, ATP5MC3, ATP5PO, BCAP31, BUB1, BUB3, CCNB1, CCT3, CCT5, CS, CSNK2B, CYCS, DEXI, DGUOK, DKC1, DNAJC11, EIF2S2, EIF4G1, EPRS1, GLB1, GNG5, GOT2, HAX1, HCCS, HNRNPA2B1, HSPE1, IARS1, LSM2, MDH1, MFAP1, NDUFB3, NDUFC1, NDUFS2, NDUFV1, NSDHL, NUDC, NUP62, PDHB, POLR2I, PPM1G, PRDX4, PSMB2, RAD23A, RHEB, RNPEP, RUVBL2, SCARB1, SDHB, SLC1A5, SNRPA, SOD1, SSBP1, STARD7, TM9SF4, TRAPPC3, TRIP13, TUFM, UBE2S, VDAC1, VDAC2, YARS1, ZNRD2
Column: 6605072x5.xls-C4_GeneSets-Unnamed_36
Caption: Click here for additional data file

Genes (37): ALG8, AP2M1, AP2S1, ARF5, ATOX1, ATP5MF, ATP6V1F, BCAP31, CNIH1, CNPY2, COX5A, DPM1, EIF2B2, EIF4E2, ETFA, HARS2, HSBP1, KARS1, PLOD3, POLR2H, PPP1R7, PRMT1, PSMA3, PSMB2, PSMB5, PSMB6, PSMC1, PSMC4, PSMD8, RER1, SDHC, SLC25A1, SOD1, SUMO1, TMEM147, VTI1B, YWHAB
Column: 6605072x5.xls-C4_GeneSets-Unnamed_38
Caption: Click here for additional data file

Genes (18): ANXA2, COPS4, DDX17, DDX5, EIF4E, ENO1, FUBP1, GLUD1, HNRNPA1, HNRNPH1, HNRNPK, HSPA9, NME1, PGAM1, PKM, SFPQ, STIP1, TCP1
Column: 6605072x5.xls-ICHR_Curated_GeneSets-LEADING_EDGE_SUBSETS_OF_THE_TOP_GENESETS_ASSOCIATED_WITH_MPRED_RESISTANCE_AND_THEIR_CORRELATION_WITH_MPRED_IC50_SCORES
Caption: Click here for additional data file

Genes (54): ACOT7, ADK, ADSL, AHCY, AIMP2, ALDOA, ATP5F1B, ATP5PB, C1QBP, CCT2, CCT5, CCT6A, CLK4, CTPS1, DDB1, EIF3J, ENO1, ERLIN1, ETFA, GOT2, HK2, HSPA8, HSPD1, HUWE1, KARS1, LDHA, LDHB, LRPPRC, MKI67, MRPL18, MRPL3, MRPL58, MRPS27, MRPS35, MTIF2, MTMR2, NIT2, NME2, NPM1, PA2G4, PAICS, PCCB, POLR2D, PSMB7, RAD51, RGL1, RUVBL1, SAE1, SMYD3, SSBP1, TPX2, UCHL3, UQCRC2, ZNHIT3
Column: 6605072x5.xls-ICHR_Curated_GeneSets-Unnamed_2
Caption: Click here for additional data file

Genes (12): ADAM10, HOXA5, MBNL1, MED13L, MEF2A, MEIS1, NR3C1, PABPC4, SLC25A3, TNFRSF14, TPD52L2, TUFM
Column: 6605072x5.xls-ICHR_Curated_GeneSets-Unnamed_4
Caption: Click here for additional data file

Genes (37): ACLY, AHCY, CBX3, CCT4, CCT5, COPB2, EIF4A3, G3BP1, GFUS, HNRNPA2B1, HSPD1, HSPE1, IARS1, IFNGR2, KDELR2, KPNA2, LDHA, MANF, MCM3, MRPL3, MRPS12, MTHFD2, NME1, NUP205, OGT, PAICS, PLK1, PPP2R5C, PRDX4, PSMC4, RFC4, SDHC, SSBP1, TOP2A, TPX2, TRAF4, UBE2S
Column: 6605072x5.xls-ICHR_Curated_GeneSets-Unnamed_6
Caption: Click here for additional data file

Genes (8): AIMP2, C1QBP, COMT, GOT2, MT2A, SCARB1, TCP1, TUBB3
Column: 6605072x5.xls-ICHR_Curated_GeneSets-Unnamed_8
Caption: Click here for additional data file

Genes (11): BLTP1, CALCA, CYP3A4, DBT, HDGFL3, LRCH1, PCYT2, RPL27A, RPS20, WDTC1, ZNF160
Column: 6605072x5.xls-ICHR_Curated_GeneSets-Unnamed_10
Caption: Click here for additional data file

Genes (12): BLTP1, CALCA, CYP3A4, DBT, HDGFL3, LRCH1, PCYT2, RPL27A, RPS20, WDTC1, ZNF160, ZNF611
Column: 6605072x5.xls-ICHR_Curated_GeneSets-Unnamed_12
Caption: Click here for additional data file

Genes (32): ABCB9, AFG2B, AURKA, BMPR2, BOP1, BRIP1, CUTC, DHODH, DIO2, DKC1, ELMO3, FASTKD4, FDFT1, HMGCS1, IDI1, ISG20L2, LRFN4, METTL5, MRPS2, MSMO1, NIP7, NUFIP1, PAK1IP1, PCF11, PNN, PRPF31, PRPF4, RIOX2, RPP40, SC5D, SKP2, SQLE
Column: 6605072x5.xls-ICHR_Curated_GeneSets-Unnamed_14
Caption: Click here for additional data file

Genes (30): BIK, CACYBP, CDC45, CDCA8, CTNNBL1, CTPS1, CYRIA, DCAF6, ETFA, GMPS, HDLBP, HSPD1, KIF23, LDHB, MPHOSPH6, MRPL48, MTIF2, MTX1, ORC1, PPIE, PTTG1, RACGAP1, RAD51, RBBP6, SAE1, SBSPON, SEPTIN10, SPAG16, THG1L, TPX2
Column: 6605072x5.xls-ICHR_Curated_GeneSets-Unnamed_16
Caption: Click here for additional data file

Genes (13): ALG3, ANXA2, ATP6V0B, CCN1, CCND1, CTPS1, EBNA1BP2, EIF2S1, FERMT2, NDUFS8, PGM1, SERPINH1, VCL
Column: 6605072x5.xls-ICHR_Curated_GeneSets-Unnamed_18
Caption: Click here for additional data file

Genes (45): ACAT1, ANXA2, ARHGDIB, BRD2, C1QBP, CARS1, CCND1, CCT6A, CD63, CD81, CIRBP, COMT, COX4I1, COX5B, CYC1, DDT, EEF1D, EIF4A3, EIF4H, FASN, FTL, GTF2I, HDLBP, HEXB, HSPA9, HSPE1, IDI1, IMPDH1, ISCU, MRPL23, MT1H, MT2A, NDUFA9, PCCB, PDHA1, PDHB, PSMC2, RAB13, SLC25A1, SNRPB, SRI, SUMO2, TUBB3, UQCRC2, UQCRH
Column: 6605072x5.xls-ICHR_Curated_GeneSets-Unnamed_20
Caption: Click here for additional data file

Genes (47): ACTN1, ADSL, BOP1, BRD2, C1QBP, CARS1, CCN1, CIRBP, COX5B, CYC1, DAP3, DDT, DHCR24, ERCC1, FBL, FSCN1, GPI, GSTO1, H1-10, HEXB, HSPD1, HSPE1, IDI1, IMPDH1, IMPDH2, LAGE3, LOXL2, MAGEA2, MRPL12, MT1H, MT2A, MTHFD2, MYC, NDUFS1, PDHA1, PDHB, PHB1, POLR2F, POLR2J, PSMC2, RAB13, RANBP1, RARS1, STIP1, SUMO2, UQCRFS1, UQCRH
Column: 6605072x5.xls-ICHR_Curated_GeneSets-Unnamed_22
Caption: Click here for additional data file

Genes (11): ARMC6, CELSR3, HES1, HMGCS1, ITGA4, MYC, NOC2L, NOP16, PPAT, PPP3CB, RAG1
Column: 6605072x5.xls-ICHR_Curated_GeneSets-Unnamed_24
Caption: Click here for additional data file

Genes (11): ACACA, ACLY, BAAT, CS, DUSP14, FASN, G6PD, MDH1, MDH2, PGD, SHBG
Column: 6605072x5.xls-ICHR_Curated_GeneSets-Unnamed_26
Caption: Click here for additional data file

Genes (23): AKAP9, ALDH18A1, ALDH4A1, CPSF4, EPRS1, FTCD, GAD2, GCLM, GGT1, GGT5, GLS, GLUD1, GLUD2, GLUL, GMPS, GOT1, GOT2, HSPD1, PRDX1, PRDX3, PRDX4, RELA, SYT1
Column: 6605072x5.xls-ICHR_Curated_GeneSets-Unnamed_28
Caption: Click here for additional data file

Genes (53): ACAT1, ACOT7, ACTR5, ADK, AHCY, ANXA2, ARAP2, ARHGAP45, ARL6IP1, CARS1, CCNB1, CDKN3, CHD7, CKS1B, CLK4, DYNLRB1, ERLIN1, GLO1, GNG5, HPRT1, HSPA8, KDM2A, LDHA, LDHB, LSM3, MKI67, MLXIP, MRPL58, MRPS35, MTHFD1, NDC80, P4HB, PAICS, PCMT1, POLE2, PSMD14, PTTG1, QDPR, RECK, RNF216, SHCBP1, SIGLEC15, ST3GAL1, TMEM97, TOP2A, TPX2, TRAP1, TUBA1B, TUBA1C, UBE2C, UCHL3, ZMYM2, ZSWIM8
Column: 6605072x5.xls-ICHR_Curated_GeneSets-Unnamed_30
Caption: Click here for additional data file

Genes (10): ANXA2, BRMS1, FOXD4L1, NDUFS2, NDUFS8, NME2, PHB1, PRDX4, RBL2, SNRPB
Column: 6605072x5.xls-ICHR_Curated_GeneSets-Unnamed_32
Caption: Click here for additional data file

Genes (25): CCNT2, CDK7, ELOA, ERCC2, FNBP1, GTF2F1, GTF2H1, GTF2H3, KMT2A, MNAT1, NCBP1, NELFA, NELFE, POLR2C, POLR2D, POLR2F, POLR2H, POLR2I, POLR2J, POLR2L, SH3GL1, SNX1, SUPT4H1, TBP, TJP3
Column: 6605072x5.xls-ICHR_Curated_GeneSets-Unnamed_34
Caption: Click here for additional data file

Genes (22): ADAM10, CASP8, CRADD, EP300, ERCC5, FOXJ2, FSCN1, HCK, LRPAP1, LSM6, LY75, MPHOSPH9, NOP56, NPC1, PPP1R12B, RANBP2, RRM1, SGSM2, SLC30A1, TECR, TNFRSF1A, ZFPL1
Column: 6605072x5.xls-ICHR_Curated_GeneSets-Unnamed_36
Caption: Click here for additional data file

Genes (13): AKR1A1, ANXA2, ATP6V0B, CCND1, COMT, CYC1, DCTD, EIF2S1, IRAK1, ITPK1, NFKBIA, PGD, VCL
Column: 6605072x5.xls-ICHR_Curated_GeneSets-Unnamed_38
Caption: Click here for additional data file

Paper: PMC2714233 (part 2 of 2)
